Paper: PMC3387158
Source: Rummagene, which extracts columns of genes from supplementary tables. Genes are given as human symbols even where the study used another organism, and not in the table's order.

Column: pone.0039574.s005.docx-0-Symbol
Caption: (p<0.05 adjusted for age, gender, ethnicity and cause of death; additional information provided in **Table S1**)  The 20 most differentially expressed genes associated with the 9p21.3 risk allele in myocardium from 108 heart donors (fold-change >1.1 per copy of the risk allele, unadjusted p<0.05). (DOCX)  Click here for additional data file
Genes (18): GAP43, CNTNAP3, JUNB, VCAM1, CCDC80, F5, RGS2, CILP, TNFAIP6, POSTN, GGTA1, BDNF, ANKRD18A, COL1A1, SGPP2, GPX8, EGR1, KCNIP2

Column: pone.0039574.s007.docx-0-Gene_Symbol
Caption: around the risk locus, from DMRTA1 to IFNB1, in heart donors is provided in **Table S3**  Affymetrix microarray analysis of associations between 9p21.3 (rs1333049) genotype and transcripts adjacent to the risk locus in heart donors. (DOCX)  Click here for additional data file
Genes (12): IFNW1, DMRTA1, KLHL9, IFNB1, CDKN2A, IFNA6, IFNA8, IFNA5, IFNA2, IFNA21, CDKN2B, IFNA16
